Paper: PMC9677847
Source: Rummagene, which extracts columns of genes from supplementary tables. Genes are given as human symbols even where the study used another organism, and not in the table's order.

Column: int-0065-0195-s01.docx-1-Primer_names
Caption: cloning techniques. Restriction enzymes and primers for cloning are listed in online supplementary Table **S1a**  Supplementary data  Click here for additional data file
Genes (11): SPINK1 AKR1B10 GPC3 SPP1 KRT23 MMP9 MUC13 ISG15 UBD SCGN TMEM45B
